Paper: PMC11170726
Source: Rummagene, which extracts columns of genes from supplementary tables. Genes are given as human symbols even where the study used another organism, and not in the table's order.

Column: ao4c00011_si_001.pdf-6-ID
Genes (39): BIRC5 BLM CASP2 CCNA2 CCNE1 CDC25B CDK16 CDKN2A CHEK1 DAP3 DEK DLC1 E2F1 E2F3 EGR1 ESR1 FANCG GAPDH HPRT1 IGFBP6 KRAS MMP1 MMP9 MSH2 MSH6 MST1R MYBL2 PCNA PGK1 PLAUR PTK7 RAD54L RRM1 SPP1 TFDP1 TFRC TOP2A TUBB TYMS

Column: ao4c00011_si_001.pdf-7-IGF1
Genes (45): BCL2A1 BMI1 BRCA1 BRCA2 CAV1 CD34 CDC25C CDH1 CDK2 CDK4 CDKN2B CLTC COL1A1 CSK CXCL9 DAPK1 ERBB3 ERBB4 ETV6 FOS GUSB HDAC1 HIF1A HMMR HRAS HSP90AB1 LYN MMP14 MMP3 NGFR NRAS NTRK2 PPARG PTPN11 RAF1 SFPQ SOD1 STAT1 SYK TGFBR3 TOP1 TPR XRCC5 YES1 YY1

Column: ao4c00011_si_001.pdf-8-BCL2L1
Genes (45): ABCB1 AKT2 AR BIRC2 CCND1 CCND3 CD44 CDH11 CDK6 CTNNB1 CXCL8 ERBB2 ERCC2 ERCC4 FAT1 FGF2 FGFR3 GADD45A GRB7 IRF1 ITGB1 KIT L1CAM LCK MLH1 MYCL MYCN NF1 NOTCH1 NQO1 PDGFRA PIK3CA PML REL SIAH1 SPI1 STAT3 TAL1 TEK TFE3 TGFB1 TGFBR2 TNF TP53 TYRO3

Column: ao4c00011_si_001.pdf-9-BCR
Genes (45): APC AREG BCL3 BRAF CDKN2C CSF3 CYP1A1 EGF ETS1 FGFR1 FGFR2 FGFR4 FGR FOLR1 FRZB HCK IFNGR1 IGFBP3 IL1B IL6 JUN JUNB KMT2A LMO2 MCL1 MTA1 MUC1 NPM1 NTRK1 NUMA1 OGG1 PDGFA PDGFRB PLA2G2A PLAT PRKAR1A PTEN PTGS2 PTHLH RB1 TGFA TGFBI TIMP1 TNFRSF10B WT1

Column: ao4c00011_si_001.pdf-10-CSF3R
Genes (45): ABL1 AKT1 ATM BCL2 BCL6 CASP10 CCN2 CCND2 CDKN1A CEBPA CSF1R EGFR EPS8 ETS2 ETV1 FAS FGF1 FLT3 FOSL2 GAS1 GATA1 GNAS IL1A LIF LMO1 MAPK10 MMP2 MPL MYB MYC NTRK3 PTPRG RARA S100A4 SERPINE1 TERT THPO TIMP2 TIMP3 TNFSF10 WEE1 WFDC2 WNT1 WNT10B XPC

Column: ao4c00011_si_001.pdf-11-PIM1
Genes (11): FLT1 FYN IGFBP2 IL4 KDR LAMB1 MAP3K8 MET PLG RET TNFRSF1B
